Gene lists read by software from the paper's tables and supplementary files (Rummagene). Names were converted to human gene symbols, whatever the organism studied; row order is not kept.

Genes (6): SMAD2, SPTBN1, TMEM178B, TNFRSF11A, YIPF4, ZNF664
Column: 41525_2022_305_MOESM2_ESM.xlsx-Supplementary_Table_1-Unnamed_7
Caption: piSNVs and cancers, we downloaded GWAS SNPs data from GWAS Catalog database20 and CCGD-ESCC database2**1**  supplementary tables

Genes (21): AGFG1, AKAP11, CCDC50, DGKH, DIXDC1, FAM20B, FOSL2, FSTL1, GALNT5, HOOK1, JADE3, MON1B, MSI2, PBX1, PRKCB, PSMG4, SIPA1L3, SLC15A2, TNRC6A, UST, UTP25
Column: 41525_2022_305_MOESM2_ESM.xlsx-Supplementary_Table_2-Unnamed_5
Caption: piSNVs and cancers, we downloaded GWAS SNPs data from GWAS Catalog database20 and CCGD-ESCC database2**1**  supplementary tables

Genes (185): ACVR2B, ADAMTS5, ADD3, ADGRL3, AGO3, AHCYL2, AMER3, ANLN, APC, ARFGEF2, ARID1B, ARID4A, ARIH1, ARL5B, ASXL2, ATP11A, ATP2A2, ATP2C1, ATXN3, BBX, BPNT2, BRWD3, CAMSAP2, CARF, CBLL1, CCDC71L, CCNG2, CCNT2, CDH1, CDS1, CEP41, CEP97, CGNL1, COL3A1, COL4A5, CPED1, CREB5, CRIM1, CRISPLD2, CTTNBP2NL, CUL5, DACH1, DESI2, DGKH, DNAJC10, DNAJC6, DNAL1, DSEL, DYRK2, EDRF1, EIF5, EPHA3, EPHA7, FAABTP, FAXC, FBXO28, FBXO48, FGD4, FHIP2A, FOXP1, FRMPD4, FRS2, FSD1L, GALNT7, GRIN3A, GSK3B, HAS3, HECW2, HGF, HHIP, HIPK1, HOXA13, IGF1, IPO5, IQGAP1, IRF4, ITCH, ITGB8, ITPR1, JAK2, JARID2, KDM4C, KIAA1217, KIF11, KIT, LPP, MAML1, MAP3K1, MARCHF6, MEGF9, MFHAS1, MOB1A, MON2, MTPAP, NANOS1, NDFIP2, NEGR1, NEK7, NF1, NIPBL, NLGN1, NRP2, NUCKS1, NUDT3, OTUD7B, PABPC4L, PALLD, PARVA, PCDH7, PDCD6IP, PDE3A, PDE4D, PDZD2, PELI2, PHACTR4, PHF20L1, PHLPP1, PLCB1, PLEKHH2, PLPPR4, PLXNA3, PLXNC1, PPP1R16B, PPP1R9A, PPP6R3, PPTC7, PRKCB, PRP4K, PTEN, PTGFRN, RAPGEF2, RASA1, RBAK, RBM20, RBM27, RCHY1, RFX3, RIMKLB, RPS10-NUDT3, RSBN1, SEMA6D, SEPTIN3, SETD5, SIM2, SIPA1L3, SLC12A2, SLC24A1, SLC26A7, SLC35F1, SLC5A3, SMARCA5, SNAPC3, SOWAHC, SPAST, SPOPL, SRGAP1, STX7, SUCO, TCF4, TENT5C, THBS1, TM9SF3, TMEM127, TMEM170A, TMTC2, TNFSF15, TNKS, TNPO1, TSHZ1, UBXN7, UNC80, USP37, USP53, UTRN, VCAN, WDFY1, ZBTB38, ZFHX3, ZIC5, ZNF10, ZNF470, ZNF516, ZNF562, ZNF592, ZNF804A
Column: 41525_2022_305_MOESM2_ESM.xlsx-Supplementary_Table_4-Unnamed_1
Caption: piSNVs and cancers, we downloaded GWAS SNPs data from GWAS Catalog database20 and CCGD-ESCC database2**1**  supplementary tables

Paper: PMC9163142
